Paper: PMC5833394
Source: Rummagene, which extracts columns of genes from supplementary tables. Genes are given as human symbols even where the study used another organism, and not in the table's order.

Column: 41419_2017_175_MOESM8_ESM.xls-TargetScan7-Table_S3_Has-miR-29c_target-genes_data_from_TargetScan
Caption: selected as tentative target genes by the miRanda22 and TargetScan23 miRNA prediction programs (Table **S3**)  Supplemental Table 3
Genes (36): ADAMTS2, ADAMTS9, ATAD2B, C1QTNF6, COL11A1, COL1A1, COL1A2, COL2A1, COL3A1, COL4A1, COL4A5, COL5A3, CYCS, EIF4E2, ELN, HBP1, HRK, IFI30, IREB2, KMT5C, LYSMD1, MCMBP, NASP, NFIA, PI15, SLC22A7, SMIM17, STMP1, TDG, TET1, TET2, TET3, TIMM8B, TRIB2, XKR6, YPEL2
